Gene lists read by software from the paper's tables and supplementary files (Rummagene). Names were converted to human gene symbols, whatever the organism studied; row order is not kept.

Genes (496): ACADL, ADAMTS19, ADCYAP1R1, ADGRL3, AGR3, AGTR2, AKAP14, AKR1E2, ALPP, ALX1, ALX3, AMH, AMIGO3, AMY1C, ANGPTL1, ANKFN1, ANKRD34B, ANKRD66, ANXA8, AOC1, APOBEC4, AQP12A, AQP12B, ARX, ASIC2, ASXL3, ATP2B2, ATP2B3, AZGP1, B3GALT5, BEX1, BMP5, BMP7, BPIFB2, BRINP2, C11orf16, C11orf87, C11orf97, C16orf89, C19orf81, C1orf87, C22orf15, C4BPA, C6, C6orf118, C6orf15, C7orf57, C8B, CA10, CACNG4, CACNG6, CALCA, CALML3, CALML5, CALN1, CAPN6, CAPSL, CATSPERD, CBY2, CCDC60, CCKBR, CDC20B, CDH16, CDHR4, CDX2, CEACAM5, CEACAM6, CEACAM7, CFAP100, CFAP107, CFAP126, CFAP141, CFAP144, CFAP161, CFAP276, CFAP46, CFAP73, CFAP77, CFAP90, CFAP95, CFTR, CGB5, CHGA, CHIA, CHL1, CHRDL1, CHRM2, CHRM3, CIBAR2, CIMIP1, CIMIP2B, CLCA4, CLDN10, CLDN2, CLDN6, CLDN8, CLIC6, CLPSL1, CLXN, CNGA4, CNTFR, CNTN3, COL10A1, COL25A1, COL2A1, COL9A1, CPLX2, CRABP1, CRISP3, CROCC2, CSF3, CST1, CST2, CST4, CTAGE15, CTNNA2, CWH43, CXCL1, CXCL14, CXCL17, CXCL5, CYP24A1, CYP2C18, DCAF12L1, DEFB1, DEFB4A, DES, DKK1, DKK4, DMBT1, DMRT3, DMRTA1, DNAH12, DNAH9, DNAI1, DNAI2, DPP10, DRC1, DRC11, DRC7, ECRG4, EDN3, ELAPOR1, ELF5, EN2, ENKUR, ENPP3, ENTREP2, EPS8L3, ERICH3, ERMN, EVPLL, EYA4, F8A3, FAM216B, FAM81B, FBN3, FGB, FGF19, FGF20, FGL1, FOXA1, FOXA3, FOXB1, FOXD4L3, FOXG1, FOXI1, FOXN4, FSTL5, FUT6, FXYD4, GABRQ, GAD1, GAL3ST3, GALNT14, GALP, GAS2L2, GATA4, GATA5, GBA3, GCGR, GFRA3, GGTLC3, GLDC, GLYATL2, GLYATL3, GMNC, GPR158, GPR15LG, GPRIN2, GPX2, GREM2, GRIA2, GRIN2D, GSTA1, GSTA3, GSTM1, HABP2, HAPLN4, HMGCS2, HMX2, HNF1A, HOATZ, HORMAD1, HOXA4, HOXA7, HOXA9, HOXB13, HOXC10, HOXC11, HOXC5, HOXC6, HOXC8, HOXC9, HOXD1, HP, HPGD, HS3ST6, HTR6, IFNE, IGF2BP2, IGFL1, IHH, IL5RA, IRX6, ITLN2, IVL, KCNJ12, KIF19, KIF1A, KLK1, KLK5, KLK6, KLK7, KLK8, KNCN, KRT13, KRT14, KRT16, KRT31, KRT4, KRT5, KRT6A, KRT6B, KRT6C, KRT75, KRTAP2-3, KRTAP5-2, L1CAM, LAMP5, LBP, LCN8, LEFTY1, LEFTY2, LGALS9B, LGR6, LHFPL3, LHX1, LIN28B, LIX1, LMO3, LMX1A, LRP2, LRRC18, LRRC26, LRRC31, LRRC3B, LRRC71, LRRN1, LRRTM1, LTF, LY6D, MAG, MAGEA11, MAGEA4, MAGEA9B, MAL, MAP3K19, MMP10, MMP26, MMP7, MOGAT2, MORN5, MRAP, MROH2A, MROH9, MS4A8, MSLN, MSMB, MSX1, MSX2, MUC13, MUC15, MUC4, MUC5AC, MUC5B, MUC6, MUCL1, NEFH, NELL1, NEUROG2, NKAIN4, NKX2-8, NKX6-3, NLRP2, NOL4, NOTUM, NPAS3, NPIPA2, NPIPA8, NTS, NUTM2E, NXF2, NXF2B, OBP2A, OBP2B, ODAM, OGN, OLFM4, OMG, OOEP, ORM1, ORM2, PAGE4, PAX2, PAX9, PCDH20, PCK1, PCP4, PDX1, PGAP4, PGR, PI3, PIGR, PIP, PITX2, PKHD1, PKHD1L1, PKP1, PLEKHS1, PLPPR1, PLPPR3, PNMA3, PNMT, PNOC, POU3F3, PRAC2, PRR18, PRSS1, PRSS2, PRSS21, PRSS33, PRSS56, PSCA, PTH2R, PTPRT, PWP2, PYY, PZP, REG1A, RGPD2, RIIAD1, RIMBP2, RIMBP3B, RIMBP3C, RNF182, RNF212, ROPN1L, RSPO4, S100A1, S100A7, S100P, SAA1, SAA2, SAA4, SCEL, SCGB1A1, SCGB1D1, SCGB1D2, SCGB1D4, SCGB2A1, SCGB2A2, SCGB3A1, SCNN1B, SCNN1G, SDR16C5, SDR42E1, SEMA3E, SERPINA11, SERPINA3, SERPINA4, SERPINA5, SERPINA6, SERPINB2, SERPINB3, SERPINB7, SERPINI2, SFRP2, SFRP5, SFTA2, SHISA6, SIX1, SIX2, SIX3, SLC13A2, SLC18A3, SLC47A1, SLC5A1, SLC6A14, SLC6A15, SLC6A2, SLFN13, SLITRK4, SLITRK6, SLURP1, SMOC1, SNTN, SOSTDC1, SOX21, SP5, SP8, SP9, SPATS1, SPDEF, SPINK4, SPMIP6, SPOCK3, SPON1, SPRR1B, SPRR2A, SPRR2D, SPRR3, SRD5A2, SST, ST8SIA2, STOML3, SYNDIG1, SYT13, TAC1, TBC1D3C, TBC1D3D, TBX18, TCEAL2, TCN1, TEKT1, TENM1, TESC, TEX15, TFAP2B, TFF1, TFF3, TLR9, TLX3, TM4SF4, TMEM101, TMEM132C, TMEM190, TMEM252, TMEM63C, TMPRSS11E, TNNT1, TPPP3, TPSD1, TRIM15, TRIM43, TRIM55, TSPAN8, TTC29, TUBA4B, TUBB2B, TUBB4A, UCHL1, UGT2B17, UGT2B7, UGT3A1, UPK1B, USH1C, VAX1, VGLL1, VSIG2, VWA3A, VWA5B2, WDR38, WDR49, WIF1, WNT7A, XG, ZBBX, ZIC1, ZIC2, ZIC4, ZIC5, ZNF300, ZNF385B, ZSCAN1, ZSCAN23
Column: 41467_2019_11415_MOESM6_ESM.xls-top_500_genes-UCEC
Caption: in each tumor type and found that many developmental pathways were enriched (Supplementary Data **3**)  Supplementary Data 3

Paper: PMC6687785 (part 4 of 4)
